Paper: PMC11757997
Gene lists read by software from the paper's tables and supplementary files (Rummagene). Names were converted to human gene symbols, whatever the organism studied; row order is not kept.

Column: 41598_2024_83023_MOESM1_ESM.xlsx-Table_S2-Table_S2_Number_of_snps_of_red_cell_blood_group_systems_in_the_Allen_Ancient_DNA_Resource_AADR_dataset; 41598_2024_83023_MOESM1_ESM.xlsx-Table_S3-Table_S3_Mean_coverage_base_and_map_quality_in_bam_sequences
Genes (6): KEL FUT1 SLC14A1 ABO CD44 SLC4A1

Column: 41598_2024_83023_MOESM1_ESM.xlsx-Table_S2-Unnamed_1; 41598_2024_83023_MOESM1_ESM.xlsx-Table_S3-Unnamed_1; 41598_2024_83023_MOESM1_ESM.xlsx-Table_S5-Unnamed_1
Genes (12): ACKR1 RHCE CD44 GYPA SLC4A1 FUT1 GYPB KEL RHD ABO FUT2 SLC14A1

Column: 41598_2024_83023_MOESM1_ESM.xlsx-Table_S4-Table_S4_Position_of_red_cell_blood_group_genes_compared_to_0_2cM_neandertal_tracts_kindly_transmitted_by_Mateja_Hajdinjak; 41598_2024_83023_MOESM1_ESM.xlsx-Table_S4-Unnamed_4; 41598_2024_83023_MOESM1_ESM.xlsx-Table_S4-Unnamed_8; 41598_2024_83023_MOESM1_ESM.xlsx-Table_S4-Unnamed_12; 41598_2024_83023_MOESM1_ESM.xlsx-Table_S4-Unnamed_16; and 1 more
Genes (10): SLC4A1 RHD FUT1 GYPB SLC14A1 RHCE ACKR1 ABO KEL FUT2
